Paper: PMC9214990
Source: Rummagene, which extracts columns of genes from supplementary tables. Genes are given as human symbols even where the study used another organism, and not in the table's order.

Column: 12916_2022_Article_2404.nxml--nearestGene
Caption: using MTAG. A total of 5,103,377 SNPs were available for MTAG meta-analysis, among which **2**  Genomic risk loci and corresponding top variants identified by FUMA using SNPs with Pmtag < 5 × 10−8 in MTAGLBDUBQLN4BIN1STK39MCCC1TMEM175BST1SNCAELOVL7HAVCR2TREML2FDFT1RP11-13N12.1CLURP11-138I18.2INPP5FMS4A6AFBXL19-AS1NCOR1KANSL1APOC1
Genes (17): INPP5F, BIN1, ELOVL7, UBQLN4, KANSL1, TREML2, SNCA, BST1, NCOR1, MS4A6A, MCCC1, STK39, APOC1, HAVCR2, TMEM175, CLU, FDFT1

Column: 12916_2022_2404_MOESM1_ESM.xls-Table_S3-Unnamed_21
Caption: The analysis flowchart of this study is shown in Fig. **1**  Additional file 1: Table S1. Summary of GWAS data. Table S2. Single trait LDSC of LBD, AD, and PD GWAS. Table S3. Genome-wide significant SNPs (Pmtag < 5×10-8) of MTAG results of LBD and functional annotations. Association statistics of these SNPs from LBD GWAS and one-sided and two-sided ASSET analysis were also provided. Table S4. Genomic risk loci identified by FUMA using LBD GWAS. Table S5. Lead SNPs (P < 5×10-8 and r2 < 0.1) of LBD GWAS and MTAG results of LBD. Table S6. Summary of annotations of 2,160 validated SNPs. Table S7. GCTA-COJO analysis results. Table S8. 90% credible sets of 13 genomic risk loci. Table S9. PP4 of SNPs included in colocalization analysis. Table S10. Functional enrichment analysis using GARFIELD. Table S11. Gene-based analysis for MTAG results of LBD (after Bonferroni correction). Table S12. Transcriptome-wide association study using joint tissue imputation models and MTAG results of LBD (after Bonferroni correction in each tissue). Table S13. Candidate genes identified by both GCTA-fastBAT and TWAS. Table S14. Enrichment analysis for 40 candidate genes associated with LBD
Genes (61): FDFT1, APOE, CLPTM1, CLU, PLEKHM1, DGKQ, BCL7C, STK39, CRHR1, KANSL1, ADAM15, STX4, MS4A6A, TOMM40, MAPT, NDUFAF2, PRSS36, SRCAP, STX1B, TREML2, SNCA, ZNF629, KAT8, HAVCR2, WNT3, BCL3, APOC1, BIN1, ZNF646, UBQLN4, CBLC, SETD1A, IDUA, RELB, NSF, SMIM15, LMNA, FBRS, PRR14, ARL17B, BAG3, TMEM175, FBXL19, ERCC8, CTF1, NECTIN2, NCOR1, ARHGAP27, BCKDK, DCUN1D1, RAB25, BST1, GAK, FGFRL1, ZNF668, MCCC1, MMRN1, ELOVL7, INPP5F, HSD3B7, BCAM

Column: 12916_2022_2404_MOESM1_ESM.xls-Table_S11-Table_S11_Gene-based_analysis_for_MTAG_LBD_after_Bonferroni_correction
Genes (69): GEMIN7, PRSS36, CTF1, ERCC8, DGKQ, CKM, MS4A6A, ELOVL7, SPPL2C, GAK, ZNF668, TRAPPC6A, SLC26A1, ZNF646, PPP1R37, LMBRD1, ARL17B, EFNA3, CLU, ARHGAP27, NYAP1, FAM47E, KANSL1, FAM171A2, CBLC, TMEM175, FAM47E-STBD1, SMIM15, LRRC37A, FGFRL1, MS4A2, BCL3, UBQLN4, PRSS53, TOMM40, APOC1, NDUFAF2, KAT8, PRR14, BIN1, STX1B, ITGA2B, ADAM15, BCAM, BCL7C, TREML2, MCCC1, EXOC3L2, MMRN1, WNT3, SNCA, PLEKHM1, SRCAP, CLPTM1, MAPT, PCGF3, RELB, IDUA, BST1, APOC4, RAB29, STX4, CRHR1, LMNA, NECTIN2, HSD3B7, FBXL19, SETD1A, NSF

Column: 12916_2022_2404_MOESM1_ESM.xls-Table_S12-Table_S12_Transcriptome-wide_association_study_for_MTAG_LBD_after_Bonferroni_correction_for_all_tissue-specific_genes
Genes (76): MMRN1, SLC16A9, SRCAP, STX4, PRR14, ZNF747, GEMIN7, SCARB2, ADORA2B, DGKQ, HAVCR1, ADAM15, CRHR1, APOC1, STX1B, CD38, CCDC62, IDUA, NSF, POLR1G, APOC2, PRSS53, ARL17A, APOC4, HSD3B7, TMEM175, CLU, ORAI3, NECTIN2, RNF40, FMNL1, OARD1, CTSB, KANSL1, WNT3, SPPL2C, ZSWIM7, ZNF227, PRSS36, EFNA3, SNCA, ENTREP3, ZNF668, NDUFAF2, APOE, HIP1R, ZNF646, CFAP119, MAPT, TSC22D4, FOSB, GAK, TRPM7, CLPTM1, KAT8, LAMP3, LRRC37A2, ARHGAP27, ARL17B, GRN, BCAM, FBXL19, MPP2, RUNDC3A, NCOR1, EFNA1, LRRC37A, BCL7C, SETD1A, TRAPPC6A, RAB29, TTC19, PLEKHM1, ARSA, STK39, NMT1

Column: 12916_2022_2404_MOESM1_ESM.xls-Table_S13-Table_S13_Candidate_genes_identified_by_both_GCTA-fastBAT_and_TWAS
Genes (40): SNCA, KAT8, SETD1A, EFNA3, APOC1, GAK, WNT3, CLPTM1, PRR14, CRHR1, NSF, LRRC37A, STX4, HSD3B7, SRCAP, ZNF668, SPPL2C, RAB29, MAPT, PRSS53, NDUFAF2, ADAM15, STX1B, DGKQ, GEMIN7, KANSL1, PLEKHM1, CLU, FBXL19, PRSS36, ZNF646, ARHGAP27, BCAM, IDUA, BCL7C, TRAPPC6A, APOC4, ARL17B, TMEM175, MMRN1
